Paper: PMC6280460
Gene lists read by software from the paper's tables and supplementary files (Rummagene). Names were converted to human gene symbols, whatever the organism studied; row order is not kept.

Column: 13046_2018_954_MOESM5_ESM.xlsx-832_proteins-Gene_names
Caption: workflow [44] of all isogenic cell clones identified 832 proteins. Among these, 460 proteins (**5**)  Table S4. Protein list identified by label-free proteomics. (XLSX 176 kb)
Genes (740): AARS1 ABCA13 ABCE1 ABRACL ACADVL ACAT1 ACAT2 ACLY ACO2 ACOT13 ACTB ACTBL2 ACTN1 ACTN4 ACTR1A ACTR2 ACTR3 ADAR ADH6 ADK AGK AHCY AHNAK AHNAK2 AHSA1 AIFM1 AIMP1 AK2 ALDH18A1 ALDOA ALYREF ANP32A ANP32E ANXA1 ANXA5 ANXA6 API5 APMAP APRT ARL1 ARPC1B ASNS ATIC ATL3 ATOX1 ATP5F1A ATP5F1B ATP5F1C ATP5PB ATP5PD ATP5PF ATP5PO ATP6V1A B2M BRIX1 BSG BTF3 BTF3L4 BZW1 C1QBP CACYBP CAD CALR CAND1 CANX CAP1 CAPN1 CAPN2 CAPNS1 CAPRIN1 CAPZA1 CAPZB CAV1 CBR1 CBX3 CCAR2 CCT2 CCT3 CCT4 CCT5 CCT6A CCT7 CCT8 CD44 CD81 CDC37 CDC42 CDV3 CELSR1 CFL1 CIRBP CKAP4 CKB CLIC1 CLIC4 CLPTM1 CLTC CMPK1 CNBP CNDP2 CNN2 CNN3 CNPY2 COPB2 COPG1 COPS2 COPS3 COPS4 CORO1B CORO1C COTL1 COX4I1 COX5A COX5B COX6B1 COX7A2 COXFA4 CPNE1 CPSF6 CRIP2 CRK CS CSE1L CTNNA1 CTNND1 CTPS1 CTSD CTTN CYB5B CYB5R3 CYC1 CYCS DAP3 DARS1 DAZAP1 DBI DBN1 DDB1 DDOST DDX1 DDX18 DDX21 DDX39A DDX39B DDX47 DDX5 DECR1 DHX15 DHX30 DHX9 DIAPH1 DLD DNAJA1 DNAJA2 DNAJB6 DNM1L DPY30 DRAP1 DRG1 DSTN DUT DYNC1H1 DYNC1LI1 DYNC1LI2 DYNLT1 ECH1 ECHS1 EEF1A2 EEF1B2 EEF1D EEF1G EEF2 EFTUD2 EIF1 EIF2S1 EIF3A EIF3B EIF3E EIF3F EIF3H EIF3I EIF4A1 EIF4A3 EIF4B EIF4G1 EIF4H EIF5 EIF6 ELAVL1 ELOB ELOC ELOVL1 EMD EMG1 ENO1 EPRS1 ERH ESD ESYT1 ETF1 ETFA EZR FABP5 FAF2 FAM184B FAM3C FARSB FASN FAU FBL FH FKBP2 FKBP3 FKBP4 FLNA FLNB FLNC FSCN1 FUBP1 FUBP3 FUS FXR1 G3BP1 GAGE13 GANAB GAPDH GART GCN1 GDI2 GLO1 GLRX3 GMPS GNB2 GNG12 GNS GOLT1B GORASP2 GOT1 GOT2 GPD2 GPI GRPEL1 GRSF1 GSR GSTO1 GSTP1 GTF2I GUF1 H2AC21 H3C1 H3C15 H4C1 HADHA HADHB HARS1 HDGF HEATR1 HEXB HINT1 HMGA1 HMGB1 HNRNPA0 HNRNPA2B1 HNRNPA3 HNRNPAB HNRNPD HNRNPDL HNRNPF HNRNPH1 HNRNPH3 HNRNPK HNRNPL HNRNPM HNRNPR HNRNPU HNRNPUL1 HPRT1 HSBP1 HSD17B10 HSD17B4 HSP90AA1 HSP90AB1 HSP90B1 HSPA4 HSPA5 HSPA8 HSPA9 HSPB1 HSPD1 HSPH1 HUWE1 HYOU1 IGF2BP1 ILF2 ILF3 IMMT IMPDH2 INA IPO4 IPO5 IPO7 IQGAP1 ISYNA1 ITGAV ITGB1 ITGB6 JPT1 KARS1 KATNAL2 KHDRBS1 KHSRP KPNA2 KPNA4 KPNB1 KTN1 LAP3 LDHA LDHB LETM1 LGALS1 LMNA LMNB1 LONP1 LRPPRC LRRC59 LSM5 LSM7 LYAR MAGEA4 MANSC4 MAP4 MAP7D1 MAPRE1 MAT2A MATR3 MCM4 MCM6 MCM7 MDC1 MDH1 MDH2 METAP2 MIF MOGS MRPL12 MSH2 MSH6 MSN MT-CO2 MTHFD1 MTHFD1L MVP MYBBP1A MYH10 MYH9 MYL6 MYOF NACA NAMPT NAP1L1 NAP1L4 NARS1 NASP NAXE NCAPD2 NCEH1 NDUFA10 NDUFA5 NDUFA9 NDUFAB1 NDUFS1 NDUFS3 NDUFV1 NFKB2 NIBAN2 NIP7 NME1 NOLC1 NONO NOP16 NOP56 NOP58 NPC2 NPEPPS NPM1 NQO1 NT5E NUCLEOLIN NUDC NUDT21 NUMA1 NUP155 NUP160 NUP214 NUP93 NUTF2 OAT OCIAD1 OGDH OLA1 OSTC OTUB1 P4HB PA2G4 PABPC1 PAFAH1B2 PAFAH1B3 PAICS PARK7 PCBP1 PCBP2 PCMT1 PCNA PDCD5 PDCD6 PDCD6IP PDHB PDIA3 PDIA4 PDIA6 PELP1 PEPD PFDN5 PFKP PFN1 PGAM1 PGD PGK1 PGLS PGM1 PHB1 PHB2 PIWIL1 PKM PLAA PLAUR PLD3 PLEC PLIN3 PLS3 PMPCB POLR2H POP1 PPA1 PPA2 PPIA PPIB PPM1G PPP1CB PPP1R12A PPP1R14B PPP1R7 PPP2R1A PRDX1 PRDX3 PRDX5 PRDX6 PRKAR2A PRKCSH PRKDC PRMT5 PRPF19 PRPF4 PRPF8 PSAP PSAT1 PSIP1 PSMA2 PSMA3 PSMA4 PSMA5 PSMA6 PSMB1 PSMB2 PSMB3 PSMB4 PSMB6 PSMC1 PSMC2 PSMC3 PSMC4 PSMC6 PSMD12 PSMD13 PSMD2 PSMD7 PSME1 PSME2 PSPC1 PTBP1 PTGES3 PTPA PXN PYGB RAB10 RAB14 RAB1A RAB7A RACK1 RAD23B RALY RAN RANGAP1 RARS1 RBM14 RBM17 RBM25 RBM3 RBM39 RBM8A RECQL RELA RHOA RHOC RNH1 RPL10 RPL10A RPL11 RPL12 RPL13 RPL14 RPL15 RPL18 RPL18A RPL19 RPL21 RPL22 RPL23 RPL23A RPL24 RPL27 RPL27A RPL28 RPL29 RPL3 RPL30 RPL31 RPL32 RPL35 RPL36 RPL38 RPL4 RPL5 RPL6 RPL7 RPL7A RPL7L1 RPL8 RPL9 RPLP1 RPLP2 RPN1 RPN2 RPS11 RPS12 RPS13 RPS14 RPS15 RPS15A RPS17 RPS18 RPS19 RPS2 RPS20 RPS21 RPS23 RPS24 RPS25 RPS3 RPS3A RPS4X RPS5 RPS6 RPS7 RPS8 RPS9 RPSA RRP9 RRS1 RSL1D1 RTN3 RTN4 RTRAF RUVBL1 RUVBL2 S100A11 SAE1 SAP18 SAR1A SARNP SCP2 SDCBP SDHA SEC13 SEPTIN11 SERBP1 SERPINH1 SF1 SF3A1 SF3B1 SF3B2 SF3B3 SF3B4 SFPQ SFXN1 SH3BGRL3 SHMT2 SKIC2 SKP1 SLC25A13 SLC25A24 SLC25A3 SLC25A5 SLC3A2 SLIRP SMU1 SND1 SNRNP200 SNRPA1 SNRPD1 SNRPD2 SNRPD3 SNRPE SNRPF SNU13 SNX3 SOD1 SORD SPTAN1 SPTBN1 SQOR SRP14 SRSF1 SRSF2 SRSF3 SRSF7 SSB SSR1 SSR4 STAT3 STIP1 STMN1 STOM STOML2 STRAP SUB1 SUGT1 SURF4 SYNCRIP SYPL1 TAGLN2 TALDO1 TARDBP TBCB TCOF1 TCP1 TFRC TGM2 THRAP3 TIMM13 TIMM50 TKT TLN1 TMPO TMSB10 TMX1 TNPO1 TOMM22 TOMM40 TPD52 TPD52L2 TPI1 TPM3 TPM4 TPP1 TPR TPT1 TRA2A TRA2B TRAP1 TRIM25 TRIM28 TSN TTF2 TUBAL3 TUBB TUBB3 TUBB4A TUBB4B TUBB6 TUBB8 TUFM TWF1 TXN TXNDC5 TXNRD1 U2AF1 U2AF2 U2SURP UAP1 UBA1 UBA2 UBAP2L UBE2K UBE2L3 UBE2N UBXN1 UCHL1 UGGT1 UQCRC1 UQCRC2 UQCRH USP14 USP39 USP5 VAPA VARS1 VASP VBP1 VCL VCP VDAC1 VDAC2 VDAC3 VGF VIM VPS35 WARS1 WDR1 XPO1 XRCC5 XRCC6 YWHAB YWHAE YWHAG YWHAH YWHAQ YWHAZ ZMPSTE24 ZYX

Column: 13046_2018_954_MOESM3_ESM.xlsx-Foglio2-gene_name
Caption: in two out of three biological experiments with a signal to noise ratio > **3**  Table S3. SRM peptides abundance. (XLSX 19 kb)
Genes (47): ACAA1 ACADVL ACSL1 ADSL ALDOA ALOX5 ARG1 ASL ATIC AUH BCAT1 CSAD FASN FTCD GAPDH GCDH GCLC GLS GLS2 GLUD1 GLUL GMPS GOT1 GOT2 GSR GSS HADH IDH2 IDO2 KYNU LDHA MDH2 ODC1 OTC PAH PDHA1 PDHB PGAM1 PGK1 PGM1 PGS1 PISD PKM SCD5 SGMS1 SUCLG1 TALDO1

Column: 13046_2018_954_MOESM1_ESM.xlsx-Foglio1-Gene_name
Caption: the information stored in databases on protein function, such as UniProt (www.uniprot.org/) (Additional file **1**)  Table S1. Metabolic enzymes and related pathways analysed by SRM. (XLSX 12 kb)
Genes (43): ACSL1 ADSL ALDOA ALOX5 ARG1 ASL ATIC AUH BCAT1 CSAD FASN FTCD GAPDH GCDH GCLC GLS GLS2 GLUD1 GLUL GMPS GOT1 GOT2 GSR GSS HADH IDH2 IDO2 KYNU LDHA MDH2 ODC1 OTC PAH PDHA1 PDHB PGAM1 PGK1 PGM1 PGS1 PISD PKM SCD5 SGSM1

Column: 13046_2018_954_MOESM7_ESM.xlsx-K_vs_WT-Unnamed_0
Caption: order to explore metabolic proteome alterations under the different genetic conditions we particularly monitored 4**7**  Table S6. Fold-changes in abundance of metabolic enzymes. (XLSX 21 kb)
Genes (23): ALDOA ALOX5 ASL ATIC AUH FASN FTCD GAPDH GLS GLUL GMPS GOT1 GSR GSS IDH2 IDO2 KYNU OTC PGAM1 PGK1 PKM SCD5 TALDO1

Column: 13046_2018_954_MOESM7_ESM.xlsx-S_vs_WT-Unnamed_0
Caption: order to explore metabolic proteome alterations under the different genetic conditions we particularly monitored 4**7**  Table S6. Fold-changes in abundance of metabolic enzymes. (XLSX 21 kb)
Genes (24): ALDOA ALOX5 ASL ATIC AUH FASN FTCD GAPDH GLS GLUL GMPS GOT1 GSR IDO2 KYNU LDHA OTC PDHA1 PGAM1 PGK1 PKM SCD5 SUCLG1 TALDO1

Column: 13046_2018_954_MOESM7_ESM.xlsx-KS_vs_WT-Unnamed_0
Caption: order to explore metabolic proteome alterations under the different genetic conditions we particularly monitored 4**7**  Table S6. Fold-changes in abundance of metabolic enzymes. (XLSX 21 kb)
Genes (21): ALDOA ALOX5 ATIC AUH CSAD FASN FTCD GAPDH GLS GLS2 GMPS GOT1 IDO2 KYNU LDHA OTC PGAM1 PGK1 PKM SCD5 TALDO1

Column: 13046_2018_954_MOESM7_ESM.xlsx-KS_vs_K-Unnamed_0
Caption: order to explore metabolic proteome alterations under the different genetic conditions we particularly monitored 4**7**  Table S6. Fold-changes in abundance of metabolic enzymes. (XLSX 21 kb)
Genes (13): ACADVL ALDOA ATIC GCDH GLUL GOT1 IDH2 IDO2 KYNU ODC1 PISD PKM TALDO1

Column: 13046_2018_954_MOESM7_ESM.xlsx-KS_vs_S-Unnamed_0
Caption: order to explore metabolic proteome alterations under the different genetic conditions we particularly monitored 4**7**  Table S6. Fold-changes in abundance of metabolic enzymes. (XLSX 21 kb)
Genes (8): ACAA1 GLUL KYNU MDH2 ODC1 PAH PGS1 PKM
